Source: Rummagene, which extracts columns of genes from supplementary tables. Genes are given as human symbols even where the study used another organism, and not in the table's order.

Genes (11): HMBS, RPL13A, HPD, CDHR2, RARRES1, CDHR5, LRP2, ANKS4B, HNF4A, AGMAT, MYO7B
Column: main.nxml-Table_2-Genes

Genes (1806): GET3, ARHGEF40, TUBAL3, BEX1, KATNAL1, AAMDC, EHHADH, IL22RA1, NMNAT2, SAMD11, MFAP3L, SOX13, MAFF, DDX49, HDAC6, MCRIP1, SLC17A1, CEACAM1, GNA14, C1orf198, SLC34A1, IL10RA, MKNK2, IP6K3, TGFB1I1, SEMA6C, FMO1, WDR86, GABARAPL1, SLC1A1, TYRO3, AKR1B1, CEMIP2, ETNPPL, CDH1, GAB1, PPP1R3C, KCP, CSRP2, SPON1, TNC, SFRP4, SARAF, RBP4, SHFL, ADAMTS15, SEH1L, MIOX, HPCAL1, TUBG1, KNL1, SERPINA1, FBXL19, MAP3K7CL, CXCL12, PHYH, XKR6, SCG5, MOCS1, RBP1, TLCD1, P2RY1, IRX3, COL16A1, KCTD16, PNLIPRP3, EGFR, DIPK1A, SULT2B1, NAAA, ST6GALNAC3, VTN, TSHZ1, IARS2, ANPEP, ACKR4, GDPD3, LRRC32, RASSF6, COLEC11, EFNA2, SLC25A23, VGLL4, RASAL2, PCDHB7, FAM167A, DIRAS1, CCL15, AKAP1, COL9A2, TMEM9, TM6SF2, IGSF23, ERFE, ARMCX2, C4orf46, SLC22A17, AOC1, MYOM3, RAB22A, KIF20A, PLA1A, RCAN2, DHRS3, MTTP, SLC2A10, SRCIN1, MAP3K12, CRAT, H2BC12, MAP2K3, ASTN1, TRPV1, NAT2, CACNA1H, FAT2, BCAM, SYT1, GOLM1, INA, OAZ3, RBKS, GPR162, HOXA7, GPR137, TBXA2R, TUBGCP4, KLC4, NKAIN4, ZNF385D, SEMA5B, MAST3, NFE2L3, MAP1LC3C, HHIPL1, BAD, SLC28A1, DNPH1, SHISA3, PARP4, BTN2A2, SSTR2, CAMSAP3, HCN4, ATRNL1, TSHZ3, DNAH17, POFUT2, PLPP2, MDK, HES2, TINAG, ACP5, PDLIM3, ALOX12B, ZNRD2, HOXB4, BARX2, ECHDC3, PCDH7, LHX1, SLC38A3, PARVB, ACADSB, LRG1, CELSR3, ABCB5, IL18R1, PF4V1, GRHL1, ATP2B4, MACROD1, NUDT4, CTTNBP2, HPD, IMPA1, MMP14, HS3ST4, DAAM2, COL6A1, ACADS, CCDC68, COL5A1, SCAI, RCN1, USF3, EMP3, TMEM63A, OSBPL3, CDH3, SCD, IL21R, CBX6, TNFSF9, KRT78, ELMO1, RUNDC3B, PALM3, C6orf132, TUBA1A, MATN3, CHPF, DUSP26, GDA, SMAGP, NOLC1, SCN1B, PAOX, FAM107B, NCR3LG1, LRRC58, THEM4, STRADB, SYNPO, GM2A, KRT75, PHF21A, CLIC3, CKMT1B, YIPF2, SCUBE1, AMACR, SLC22A7, FGA, EFNB1, GCNT3, ADCY8, CHST1, ANK1, MPZL2, NAT1, C1QTNF6, CRABP2, MYO15B, CYP1B1, MTFR1, RALYL, A1CF, EPHX1, SEMA4C, SLC7A9, BMP4, FADS6, GPC1, HLA-DMB, TRIB3, GSDMD, KHK, DPM2, LAD1, CLCN2, UGT1A1, BHLHA15, CNN1, HLA-DRA, ARL6IP1, SLC39A5, ADGRA2, CLDN2, SLAMF7, SLC23A1, FBXL7, MLLT11, ADA, RPP40, METRNL, SMIM24, COPZ2, RAX, CD22, ODC1, LY75, COL4A5, PRRX1, OTULIN, IMPDH2, ROR2, SLC6A17, GPR173, TSHZ2, NR4A1, CREB3L3, HYCC1, CHST13, C11orf96, KLK7, GFOD1, PRLR, BCORL1, C3orf85, PRODH2, TXNIP, CTNNA2, TFPI, NCMAP, HYKK, ENTPD3, INSYN2A, HMCN1, NKX2-5, ACAT2, EBP, SMO, TPRN, MCM9, YIF1B, SACK1C, MICAL1, KCNE4, ABCD3, PECR, FBP1, MMP2, MYB, NSDHL, ABCC2, SNAP91, TTC38, COL5A2, CHST3, FLRT2, RTL5, CYYR1, AP1S1, GSTA4, SLC22A11, SYT7, SMAD3, BTN1A1, LCN2, SMIM10L2A, PFKFB4, PGCKA1, RBM24, AKAP19, TRIM67, IDH2, ADGRB2, SPOCK2, IL18BP, NR1H2, APOA1, PLLP, INSIG2, ACMSD, HLA-DQA1, ADAM12, CALML4, CRYL1, C8G, CRIP2, TAGLN, FAM20A, MAP1B, CSGALNACT1, AIRE, LRRC40, OLFM2, MACC1, ABCC11, ZNF521, SMIM3, PIM1, INPP5D, RARRES1, ACBD4, FAM13C, MAP7, CDH17, WNT2B, DHRS11, SERPINH1, TFAP2B, GRPEL1, NRIP3, ATP7B, ZBTB7C, GLYATL1, APOA4, MBNL2, PLEKHG4, NPY1R, TJP2, SPON2, SLC25A1, MARVELD3, PCLO, ITGA5, ALPL, FAM107A, NFAM1, MEGF11, MGAM, KCNK5, ABCB1, CLIP3, PAPSS2, TPM2, NRSN2, MAFB, SLC5A8, EPG5, SDK2, LRATD1, EFHD1, LIPE, ARHGEF12, P2RY2, FTH1, LONP1, BBOX1, KCNJ6, ELOVL4, KLHL1, FER1L6, CCND1, CYP26B1, FGG, ALDH1A1, ABAT, GPRC5C, DCX, CCND3, SLIT3, SEMA6D, IGDCC4, NECAB2, TMEM177, SIX5, FHL1, TAF15, TRIB2, NUDT3, ESD, CNTN6, SMAD9, PCDHB16, ZIC5, PCDHB13, PARD6G, MYO6, STUM, PXDNL, PHF20, PCDHB15, WNK4, AQP9, MGLL, GYG2, DLGAP1, TRMT112, KIF1A, SH3RF3, PLPP3, CD200, KIF13B, SLC3A1, HDGF, UGT3A2, SAT2, ACTA2, IL36B, AJM1, HMCES, LRRC4, MT1E, CSPG5, INHBE, AOX1, SLC67A1, ID4, HOPX, SLC25A5, PIANP, PLAAT4, B4GALT7, ELOVL3, RALGPS2, MTFP1, THBS2, FCGRT, HMOX2, ZNF408, MFGE8, TEX11, LYNX1, DEPDC7, TBXAS1, RBPMS2, SGCE, DRC11, ZNF385B, MLPH, RBPJ, RUBCNL, NQO2, NES, KLK6, NTNG2, PARD6B, PROM1, LOX, KRT18, KIF5C, SORBS2, SH3TC2, OTUD1, SLC25A18, RHBDD2, BST2, ITIH5, PC, PHKA1, AR, CD7, BEND7, EPPK1, MISP3, UBE2M, TRABD2A, TMEM229B, PCDHGB1, SOWAHB, JPH2, IL1RAP, TAFA5, ACOX1, EMX2, HRK, ARSB, HNF1A, ALDH1A3, EPHB1, SLF1, SLC10A2, ZNFX1, DCDC2, AGXT2, LRRN4, TRPC4, TMEM97, GDI2, ONECUT2, ZFP57, SLC35D2, SPSB1, LRRC3, MYCL, CALM1, ADAMTS14, ARL4D, CABLES1, HOXC13, XPR1, CHST9, ULBP1, MMD, DRC8, RABGAP1, APH1B, TNFSF15, PCDHA4, CD24, TBX2, CGN, SNAI2, TRIM46, CPNE3, TMEM106C, VKORC1, ST3GAL5, DHRS2, L1CAM, CPXM1, CLU, NAT14, BMP1, BACE1, TCOF1, SFXN4, P3H1, ARK2C, CMTR2, ERBB3, BRI3BP, HM13, NR1H3, NADK2, TYSND1, MAF, NSG1, PCDHB9, RAB8A, MAN1A1, SLC2A5, LIPA, SAYSD1, SUSD3, TCP11L2, SHC2, RAI14, PMPCA, STC2, TMEM45A, TSPAN2, LMCD1, SEC61A1, PCDHGB5, HSDL2, AQP1, CLRN3, CLCNKA, CRYBG1, MMP1, EFR3B, SHISA4, GSTA2, HAAO, MAN1C1, DPYD, TMEM200C, NPL, SLC19A3, TPST1, NPBWR1, CD46, PLPPR1, HABP2, FRAS1, SCIN, TCEA3, KCNC4, TTC22, ACSS2, PLD5, DHRS7, TIPE1, HDHD3, SLC11A2, ST6GAL1, DDC, PPP2R2C, NUCB1, RAD21, AGXT, KEL, LURAP1L, MSMO1, PRKG1, SMLR1, DDX10, FUT8, NCKAP5, ASPNAT, ADAP2, CHD3, EMX1, MUC3A, KCNJ8, AGT, EMC10, ADRA1A, TRPM3, MPP2, SYPL2, TSPAN11, TMEM255A, NOTCH3, SLC30A4, TSPAN1, LARGE2, CLEC18A, ITGA7, AOPEP, AKR1C2, MARF1, C12orf57, TC2N, POMGNT1, BAALC, TRPM8, EIF4EBP2, MMP26, IQSEC3, RABAC1, PRMT3, ITGA6, COL6A3, MTUS1, FGB, KRT25, PLA2G12B, ARRDC4, PTK7, CXCL6, NR0B2, COL6A2, SLC7A8, FBN1, LCP1, DCLK2, ADAM23, RHOF, LONRF3, YTHDC2, PAQR7, ARPP21, SST, DOCK9, NYAP2, DDR2, SESTD1, NPIPB5, PFKFB2, EFEMP2, SLC17A3, CIDEB, RPRD1A, CD36, CPA4, GJB2, MSX2, ING4, ZNF157, SLC25A24, PIP5K1B, DIRAS2, DDX60L, XPNPEP2, VCAM1, PAPPA, MNMIP1, CHMP1B, TMEM164, AFF2, TENM4, EPHA5, SIM2, ELFN1, EXOC3L4, ZDHHC1, AMBP, GRTP1, ETFDH, MTARC1, RAPGEF5, ANXA10, WT1, C1QL2, ARHGAP23, ETFA, CYP4F2, IFI27, METRN, PNPLA2, SAA1, LPGAT1, EPB41, LACTB2, DECR1, HSD11B1L, OLFML2B, RSAD1, CSRP3, MAN2B1, ZNF416, ZIC2, GPD1L, COBL, KCTD12, LETM2, DUSP4, KIF11, HK1, CCL26, POLR1E, MYO7B, SOX11, PSG5, SELENOW, FCMR, NELFCD, HOXB8, ARHGAP27, YES1, NAPSA, CSMD2, ALDOB, PTGER3, ACSM5, ADIRF, RASD1, IGFBP7, CLEC18B, MLC1, SSR4, SOCS2, RIMOC1, IGFBP6, APOE, AMDHD2, NEURL2, PTPN18, GNG11, SLC5A9, NRN1, COL22A1, GPR35, TCTN2, ABHD6, ANKRD13B, PTP4A3, SH3GL2, PCDHB14, NCALD, MYL9, ORMDL3, GPD2, TMEM266, CREB3L1, PNP, STYX, ADGRD1, PTCHD4, WDR12, GFER, SLC9B2, TDO2, MAP2K4, FAT3, P3H2, LZTS1, RAB3B, KATNB1, DACT1, ASB13, AVP, COL26A1, CDHR5, CDC42EP3, FUOM, EGR1, ESPN, COL8A1, TCERG1L, B3GNT7, CPT1A, TMEM45B, NOS3, MAGED2, GBA1, AGA, C6orf141, DENND11, MMAA, COL14A1, MAST2, HSPD1, ID3, FYN, LSAMP, IL17RB, KCNF1, AGTRAP, KDM1B, PPP1R3G, ABCC6, POLRMT, GASK1B, NRXN3, AHCTF1, SLC35F1, ANKRD34A, ARVCF, CAT, EYA1, KCNV1, PCDHGB7, ZNF576, TBC1D1, UCP2, CES2, HSD17B6, TMEM86A, EDN1, DMPK, FUT6, MAPT, DDR1, IFI27L2, PSD, KRT17, COL12A1, SMPD1, ISG20, PCSK7, SGSM1, ODAPH, TENT5A, RASGRF1, ASS1, PLEKHD1, WDR72, PRAF2, DGKG, TFPI2, DDX60, CILP, EIF2AK3, WNT10A, DOK6, DOK5, WHR1, GLP2R, PPFIA4, NDRG4, KCTD4, GSG1L2, P3H4, KLRC1, TJP1, SPOCK1, STON2, SLC35D1, DERA, IGFBP2, XRN1, MUC13, NTRK2, CHCHD4, IL7R, AK3, SFXN5, TRIM16, GDAP1, FABP5, PCDHGA6, DDX21, PRDX5, OXT, HLA-G, GAN, CTHRC1, SORD, FGD4, BAIAP2L2, SNCA, ANOS1, LAYN, NAE1, XYLB, BTN2A1, ISM2, CDC20, PCDHB5, PNPO, PTGS1, DECR2, CWF19L1, PEBP1, KDELR3, DDOST, EVPL, FNBP1L, VPS37D, AMZ1, CDK6, KALRN, BAK1, RNF144B, CDHR3, CREG1, AZIN2, RASSF4, TSPYL2, CA11, ZNF395, VSTM2L, PPP2R5B, AKR7L, SLC25A20, WEE1, GCDH, UBASH3B, SLC26A1, SLC35G1, SLC12A5, ASPDH, ABCB10, ULBP2, APH1A, PLTP, DNER, MXRA8, PRDX1, PDLIM2, DCN, MYO5B, EPHA4, SLC49A3, CDCA2, DPEP1, SNTA1, SLC30A10, PDLIM7, PRRX2, PIDD1, RIN3, CNTNAP1, MR1, FOLR3, CX3CL1, YIPF3, ALDH1L1, APOB, SEMA6A, AGMAT, SERPINB1, EEF1A2, LY96, VGF, ILDR2, IGFBPL1, TSPAN18, ENO3, GJA1, GALNT9, SACK1F, ACY3, NT5DC3, HOXD3, SLC1A4, HAPLN3, CNR1, RUSF1, AJAP1, CBLC, RPL22L1, CTNNAL1, ID1, TMEM132D, MAP1A, SCRN2, SFRP2, PIP5KL1, WIPF3, PTPRN, NREP, SCNM1, ENTPD5, EME1, MARCHF1, ENDOD1, SYT11, GLYCTK, KCNC3, NUPR1, SULT1C4, CMTM7, UST, DNAJB5, TMC3, EPOR, JHY, MOXD1, CPEB1, GNG12, C3orf18, HLA-B, ASPG, GLRX, DIO1, ACHE, FGFR2, SLC26A9, L2HGDH, GATM, PCDHGA2, CDHR2, ACE2, PBDC1, PCDH1, STX16, ARRB2, MAPRE2, AKR7A3, TMT1B, PBLD, PIK3IP1, GPAT3, SMAD6, KRT8, SLC30A3, KCTD15, TMEM150B, PMP22, C11orf86, CD14, TUBG2, MTFMT, ABTB2, CCDC8, DSG2, STC1, GREM1, OBSL1, LINGO2, CEBPD, SPEG, RAB42, UTP6, RSPO3, HTR3A, GYS1, RAB8B, RAB3A, NFIL3, UBE4B, EDIL3, CLCN5, TGM2, OLAH, CLSTN1, ZNF487, CHPF2, CAMKK2, RNF25, PTGDS, PDE1C, SELENBP1, TMEM63C, GCHFR, LGALS3, CPE, PDE9A, TSSC4, PBXIP1, TMED9, CARD10, SLC39A7, NAP1L3, RHCG, SEC14L2, KIF5A, PPP2R2B, CD274, CYB5R1, HDAC5, MYORG, TIMP2, ACAT1, TUBB2B, FMNL3, LRPPRC, SPINT1, ULBP3, C2, FCER1G, CENPE, AMN, CD74, THY1, MRPL52, RNF113A, FKBP10, NHERF1, RABEPK, GPT, VIL1, HLA-DQB1, CYP3A5, RRAD, PCGF5, NHERF4, MTMR10, CSDC2, IAH1, PLA2G12A, ARHGAP1, AKAP12, P3H3, RBP5, SGK3, CMKLR2, ACSM2A, MTERF3, C1QTNF1, BKGD, LAP3, TRIM15, F2RL2, NKX3-1, THBS3, NR1D1, RAI2, GBE1, HECW2, S100A1, HOXA9, UPB1, VAV2, ASIC2, GYPC, AIFM2, SSBP2, CBLB, PHETA1, CCDC120, FEZ1, PGM5, MEIS3, SMTNL2, CHDH, TAF9B, ADAMTS3, PTPRS, JAZF1, C1R, TIMP3, VIPR2, RTN4RL1, PCDHB11, SP140, LRRN2, RET, NEFL, RAB3IL1, KCNK12, DNM1, CADPS, LRRC19, SDC2, SSC5D, C1QTNF12, FUT1, DGCR6, WLS, SLCO2B1, MBOAT7, SPAG4, TUBA4B, ACTBL2, RNF128, S100A2, NIPAL4, C1S, ZNF319, PLEKHA6, CKB, ACTA1, PDZK1, CALCR, C3, CPLX1, PHYHIP, DTX3, CLDN10, SNTB1, SLC15A1, PLCD4, NGEF, PHACTR1, SV2B, ZNG1E, MATN2, SLC6A20, TMEM132B, PODNL1, POMT2, ABCA12, IER5, PLXNB3, HNF4A, CALHM5, FOXC2, LAMA1, CHRNA6, CAVIN2, FUCA1, MMEL1, TMEM82, TRAPPC4, RAD9A, C12orf76, CMBL, INAVA, PPARGC1B, ANKS4B, CYP17A1, RASL11A, MISP, TLR5, RNF186, OGG1, NTN1, HES7, SEMA6B, HLF, ZNF789, QSOX1, ABCG2, MOGAT3, IPO7, HOXB2, REEP6, SLC36A2, RTL8B, ENPEP, TMEM134, PDZRN3, CHL1, ADAMTSL4, APOA2, FGF19, NR4A3, SNAP25, CIMAP1B, RNF122, ZNF503, PRKCD, VEGFC, C1orf115, DDIT4, SHPK, PLXDC2, RDH5, RASGEF1A, DLGAP2, LARP4, ATP6AP1, DICER1, RTN4RL2, DES, ART5, STK11IP, UCHL1, L3MBTL4, GPR143, CADM3, MAP1LC3A, SMARCD3, PCDHA10, CTSH, PRADC1, FCGBP, NIT2, TRAP1, MCM6, FBXL18, PSENEN, ASNSD1, SLITRK2, BMP7, CYP24A1, RPL34, KAT6A, SMCHD1, FOXQ1, KIF1B, OTUD4, CNPY4, RAB7B, HP1BP3, PLXND1, DENND2B, PMAIP1, NPR3, GFRA2, FGFR4, CASP6, ARPP19, PIPOX, PCDHGB6, LRRC75B, GPD1, DMKN, SLC44A4, TEX30, TP53I11, SLC16A3, TMEM252, MPP1, COL1A2, TUSC2, SETD3, CCDC28B, COL7A1, IGF2BP1, SLC66A1, S1PR1, TENT5C, GLDC, PCDHB8, GLYAT, SESN2, CHI3L1, SLC47A1, SELENOV, SIPA1L2, FNDC1, NCAPG, PYGL, CTSS, LMOD1, NAA15, OGFRL1, IGFBP3, RMND1, ADAMTS2, PROM2, NAGLU, IGFBP1, CCDC71L, SLC16A13, DYRK1B, CA2, PARM1, FZD1, ANKRD33B, CYP27B1, DDI2, FRK, UNC5CL, SOD3, NXPH4, ERICH4, SEMA3B, CMSS1, LDB2, SHANK2, IGFN1, ZNF280B, MYBPC2, NFASC, ALDH2, PKLR, TMCC3, PTHLH, P2RX6, SHISA2, ETS2, SPTBN2, CBX4, SCG2, LRP2, DSEL, GAREM1, PLEKHH1, BEX3, ANTXR1, ABCC9, IRS1, MACROH2A1, LTF, LBR, TRO, CHRD, RBM20, ABHD4, USH1C, PPA1, ADH6, SNX5, ARSL, RAB27A, TOX, CERCAM, OLIG3, CYP8B1, ABCA7, DEPTOR, GRN, SPOCD1, FGF12, TMEM208, SNCG, KCNIP4, SUCNR1, NARS2, AGMO, PDE11A, CHAC1, SLC6A13, FIBIN, MED9, TRIM47, PTGER4, FSCN1, BRINP2, CLMN, ARX, GALNT17, SYNGR3, RNF43, KCTD14, GNAO1, ASPA, CLCF1, ST6GALNAC4, DRC10, TM4SF5, GNAS, CHST2, GPNMB, PCDH10, MRC2, KNDC1, CTSD, EPB41L4B, GIPC2, SEMA3D, ANO10, ESPL1, ASRGL1, BLNK, LRP1B, GLOD5, ST3GAL4, QPCT, TPBG, TMEM132A, GPR108, GLTPD2, CASQ1, APBA1, ETS1, KIAA0930, HEPACAM, ALDH1A2, PUS10, UNC5B, LRRC25, CD82, PLBD2, DAGLA, RNF187, SLC13A1, C19orf53, EREG, PCDHGA7, HGD, TCF7L1, SFRP1, SLITRK5, SCART1, ACACB, SHE, LIMS2, CCL2, ACSF2, BOLA3, APOL6, PGRMC1, NUDT5, LYG1, VASN, RNF123, EEF1B2, DPYSL3, THSD7A, IHH, ADGRL1, MT2A, ADGRG6, EDNRA, PEPD, NPTX2, GPR37, PAPPA2, SEMA4G, SCRN3, CD300LB, SLC9A3, C18orf54, RFK, EPS8L3, SPARC, C3AR1, SPTBN5, GUCY1A2, RARRES2, ATP8B2, TFEC, TMEM158, BST1, PLEKHA1, CYTH4, MFAP5, LRRC52, LFNG, RAB39A, HHLA2, CGREF1, CORO2B, HIGD1A, CEND1, PLAGL1, GSTA1, FH, MKI67, OXTR, ATP10A, C1orf21, KCND1, SQOR, TRIM10, CRACR2B, DTX4, LARP6, TJP3, PCOLCE2, OXER1, TTC7A, SOX12, RASGRP3, DDX41, FIGNL2, SPINK1, ACSS1, B3GNT9, DCBLD1, KLHDC7B, DAO, ITPRIP, DBP, EFL1, MASP1, LRSAM1, PCDHB10, MDGA1, PDE3A, MAGEH1, PTPRH, ABCB4, ENO2, PTER, MAOA, BBLN, PPP1R14D, SLC8A1, RNF167, SSUH2, ZNF467, ARHGEF37, NFIA, PSG8, USP2, SCNN1D, TKFC, CD276, CARD14, MSC, OLA1, EPS8, SGSM2, GLB1L, UHMK1, SH3BGRL2, UBD, FABP3, ZNF850, FIBCD1, EHD3, CTNS, PGAP2, KY, RAP1GAP, ATOH8, P2RX4, ERVV-2, SUSD4, CA9, PTPRU, VWCE, SDS, REEP1, B3GAT3, DENND2A, GLI3, CXCL10, UNC5D, KCNK15, RETSAT, COL11A1, CORO2A, ENTPD2, IL18, PEX1, MEX3B, NCAM1, ZNF536, TAC1, MLXIPL, RPS6KA1, COL4A6, CNNM1, SLC13A3, PPM1H, MST1, NAT16, COL4A4, PKP2, NAGS, AZGP1, MAGED1, HS3ST2, PHPT1, PRAP1, SH3YL1, LPCAT3, HSPB1, DOK7, ITGAX, SMCO4, PCDHB6, NID2, RASD2, ENPP7, IL36RN, IL1R2, NUDT18, PDE4C, TPK1, DCDC2C, CPN2, BDNF, BMERB1, IQGAP2, SYNJ2, GALNT12, G6PD, CMIP, LPIN3, DNAJB13, SPRY4, FSCN2, CYP27A1, NFATC4, CEP55, GALNT3, TSPAN33, KLHDC3, FAM222A, CBFA2T3, TAOK3, PALMD, MMP16, GDPGP1, KRT10, TSPAN13, UPK1B, SLC5A3, SUSD2, GAL, SECTM1, PFN2, WDR35, CCDC13, ADGRE2, PCDHGA11, ATP6V0E2, SLC2A14, CHRNA1, OSR1, MFSD2A, IFI6, TMCC2, B4GALNT1, GRM8, SLC16A4, TUBB4A, SPP2, RGS5, ADAM22, RGN, CIDEC, ALX4, ANK2, SAA2, SORCS2, ACTC1, BTN3A3, ALG6, GATA3, ZNF600, SLC17A7, ALPI, TMEM132E, ENPP2, SYNM, CAPN6, FZD8, RNF150, DEPP1, AKR7A2, TFPT, ENPP6, SFXN2, GOLT1A, MFNG, NT5DC1, PITPNA, ALDH5A1, SPTSSA, RPUSD4, CHI3L2
Column: mmc1.xlsx-Group_HNF4A_vs_Null_sign-Supplemental_Table_S1_Differentially_expressed_genes_in_HNF4A-transduced_cells_vs_Null

Paper: PMC12179525
